Paper: PMC13723494
Gene lists read by software from the paper's tables and supplementary files (Rummagene). Names were converted to human gene symbols, whatever the organism studied; row order is not kept.

Column: 41467_2026_78178_MOESM3_ESM.xlsx-Supplementary_Data_4-Unnamed_8
Genes (28): AFG1L AGBL4 BAIAP2L1 BTBD10 CD38 CPNE4 CWC27 EIF2B3 EXD3 GAL3ST2 GRM5 HELLS IMPG1 KANSL1 KCNQ2 KIAA0825 KIF6 KIRREL3 LRP1B MN1 PAAF1 PTPRD SNTB2 SNTG1 STON1 SYNE2 TMEM213 ZNF320

Column: 41467_2026_78178_MOESM3_ESM.xlsx-Supplementary_Data_4-Unnamed_9
Genes (30): AKAP13 ARHGAP20 ARL17B ATP12A BEAN1 CHST12 CPQ DEFB124 DOP1B ERC1 EXD3 EYS FAM168A ITSN1 KIAA0825 MN1 NOX5 NRXN3 NUBPL NUMB PRKCH PTPRD SCAF11 SQLE STARD13 TUBE1 TUBGCP6 VNN1 ZNF536 ZNF888
